Paper: PMC11275097
Source: Rummagene, which extracts columns of genes from supplementary tables. Genes are given as human symbols even where the study used another organism, and not in the table's order.

Column: biomolecules-14-00837.nxml-Table_1-Comparison
Genes (12): CD14, CD163, CD209, CD274, CD36, CD4, CD68, CD8A, FASN, FOXP3, ITGAM, ITGAX
